Paper: PMC7663570
Gene lists read by software from the paper's tables and supplementary files (Rummagene). Names were converted to human gene symbols, whatever the organism studied; row order is not kept.

Column: ijms-21-08193.nxml--Aliases
Caption: cancer progression or vascular modulation using cytometric bead array (CBA) and Luminex immunoassay (see **Table 1**)  Selected secreted molecules quantified in the melanoma secretome using CBA or Luminex assaysHFARP-BSF-1BSF-2CXCL8CXCL10CCL2CCL3CCL4BSP-1CXCL12VPF
Genes (8): CCL3, CCL2, IL4, CXCL10, IFNG, CXCL8, CCL4, ANGPTL4

Column: ijms-21-08193.nxml--Gene
Genes (5): TGFB1, CCL2, SPP1, VEGFA, CXCL8

Column: ijms-21-08193.nxml--Common_Alias
Genes (11): CCL3, IL6, CXCL12, CCL4, CXCL10, SMAD1, IL4, CXCL8, CCL2, VEGFA, ANGPTL4
